Paper: PMC11975372
Source: Rummagene, which extracts columns of genes from supplementary tables. Genes are given as human symbols even where the study used another organism, and not in the table's order.

Column: elife-101626-supp2.xlsx-All_data-Gene_names
Genes (529): ACBD5 ACLY ACO2 ACTA1 ACTB ACTBL2 ACTG1 ADRA1B AFDN AHCY AHNAK ALDH18A1 ALDOA ALMS1 ALPK2 ALYREF AMT ANGPTL3 ANP32A ANP32E ANXA1 ANXA2 ANXA3 ANXA4 ANXA5 APBA2 ARF4 ARHGAP12 ARHGDIA ARHGEF2 ARID1A ATP10B ATP2A2 ATP5F1A ATP5F1B BAG2 BAIAP3 BCL9L BUB1B BUB3 C18orf63 C4A CACNA2D2 CACYBP CALML5 CALR CALU CAMSAP1 CANX CAP1 CAPRIN1 CAPZB CCDC127 CCDC68 CCT2 CCT3 CCT4 CCT5 CCT6A CCT7 CCT8 CD72 CDC42 CEP170 CFL1 CHTOP CKAP4 CLIC1 CLTA CLTC CLU CNN2 COG1 COX19 CPAP CPPED1 CRISP3 CSDE1 CSE1L CSNK2A1 CSTA CSTF1 CSTF2 CSTF2T CSTF3 CTNNA1 CTNNB1 CYP2A6 DCD DDX21 DDX39B DDX5 DLST DNAH8 DNAI1 DNAJC8 DOK6 DPF2 DRC11 DSC1 DSG2 DSP DST DSTN DUSP19 EEF1A1 EEF1A2 EEF1B2 EEF1D EEF1G EEF2 EEF2K EIF3F EIF3J EIF4A1 EIF4A3 EIF4G1 EIF4H EIF5A EIF5B EIF6 ELF3 ENO1 ENPP3 EPCAM EPRS1 ERCC6L2 ERICH3 ERP29 EYA4 EZR FABP5 FASN FAT1 FKBP1A FKBP4 FLNA FLNB FOXB1 FRMD4B G3BP1 G6PD GAB1 GAPDH GART GFPT1 GGTLC2 GLUD1 GNB1 GOLGA2 GOT1 GOT2 GPI GPRC5A GPSM2 GRN GSR GSTK1 GSTM3 GSTP1 H1-2 H1-3 H1-4 H1-5 H2AC11 H2AC18 H2BC3 H3-3A H4C1 HBB HDGF HHIPL2 HMGB1 HMGCS2 HNRNPA1 HNRNPA2B1 HNRNPA3 HNRNPC HNRNPD HNRNPH1 HNRNPK HNRNPL HNRNPM HP1BP3 HSD17B4 HSP90AA1 HSP90AB1 HSP90B1 HSPA1A HSPA4 HSPA5 HSPA6 HSPA8 HSPA9 HSPD1 HSPE1 HSPH1 IDH1 IGLL1 IGLL5 ILF3 IMPDH2 INIP IQGAP1 ITGA11 ITIH2 JUP KARS1 KCNMA1 KCNN3 KDM5B KHDRBS1 KHSRP KIAA0825 KIF5B KLF8 KPNA2 KPNB1 KRT18 KRT6B KRTAP3-3 KTN1 LAMA5 LAMB1 LAMC3 LDHA LDHB LGALS3 LHX8 LIG1 LMNA LMNB1 LRPPRC LUC7L2 LUZP1 LZTFL1 MAGOH MANF MAP4 MAPK1 MAPRE1 MARCKS MARK1 MATR3 MBNL1 MCUR1 MDH1 MDH2 MDN1 MEGF8 MGA MIF MPRIP MTHFD1 MYH14 MYL6 MYL9 MYO9A NACA NAP1L4 NASP NCOR1 NEFL NHERF1 NME1 NME2 NPM1 NQO1 NRSN2 NT5E NUCLEOLIN OR4D6 OR4X1 OTOA OXSR1 P4HB PA2G4 PABPC1 PABPN1 PAF1 PAICS PARK7 PARP1 PASD1 PATJ PCBP1 PCBP2 PCLO PCMT1 PCNA PDAP1 PDIA3 PDIA4 PDIA6 PDPK1 PDZD2 PEBP1 PFDN2 PFN1 PFN2 PGAM1 PGD PGK1 PHB1 PHB2 PHGDH PIGC PKDREJ PKM PKP2 PLEC PLIN3 PLXNA3 POLB PON3 POTEE PPA1 PPFIBP1 PPIA PPIB PPL PPP1R2C PPP2R1A PRDX1 PRDX2 PRDX4 PRDX6 PRKCSH PRKDC PRSS3 PSAT1 PSMA1 PSMA4 PSMA7 PSMA8 PSMB2 PSMB5 PSMD1 PSMD11 PSMD13 PSME1 PSME2 PTBP1 PTMA PYCR1 PYCR2 RAB2A RAB3GAP1 RACK1 RAN RARS1 RASGRP2 RB1CC1 RBM12B RCN1 RGS9 RNH1 ROBO1 RPGR RPL10 RPL11 RPL12 RPL13 RPL13A RPL14 RPL15 RPL17 RPL18 RPL18A RPL19 RPL21 RPL22 RPL23A RPL24 RPL26 RPL27 RPL27A RPL28 RPL29 RPL3 RPL30 RPL31 RPL32 RPL35 RPL35A RPL36 RPL36AL RPL4 RPL5 RPL7 RPL7A RPL8 RPLP0 RPLP1 RPLP2 RPN1 RPS10 RPS11 RPS12 RPS14 RPS16 RPS18 RPS19 RPS2 RPS20 RPS21 RPS23 RPS24 RPS25 RPS3 RPS3A RPS4X RPS5 RPS6 RPS8 RPS9 RPSA RRBP1 RTCB RTF1 RTTN RUVBL2 SARNP SART3 SCUBE2 SERBP1 SERPINB1 SERPINC1 SFN SHC4 SHROOM3 SIPA1L1 SLC1A2 SLC25A5 SLC25A6 SLC28A2 SLC3A2 SLF1 SLTM SMARCE1 SMN1 SNRPA1 SNRPD3 SNRPF SNTB1 SNU13 SOD1 SORCS2 SOS1 SPATA7 SPTAN1 SPTBN1 SRSF1 SRSF2 SRSF3 SRSF4 SSB SSRP1 ST13 STIP1 STMN1 STOML2 SUGT1 TAF15 TAF6L TAGLN2 TALDO1 TARDBP TBL1XR1 TBX20 TBXT TFRC TKT TLN1 TNS1 TOGARAM1 TOMM22 TOR4A TPI1 TPM4 TPT1 TRIM21 TRIM28 TRIO TRPM8 TTLL11 TTN TUBA1B TUBB TUBB3 TUBB4B TWF1 TXN TXNDC5 TXNRD1 UBA1 UBC UBE2K UBXN2A UGP2 UNG VCL VCP VDAC1 VDAC2 VEGFC VIRMA VPREB1 WDFY4 WTAP XRCC5 XRCC6 YARS1 YBX1 YBX3 YWHAB YWHAE YWHAG YWHAH YWHAQ YWHAZ ZC3H13 ZCWPW1 ZFP14 ZNF207 ZNF251 ZNF536 ZNF644 ZNF775

Column: elife-101626-supp2.xlsx-Sorted_2_fold_dmso-Gene_names
Genes (58): ALYREF C4A CALU CDC42 CLIC1 CNN2 CSTF2T CSTF3 DSP GPRC5A H2BC3 HHIPL2 HNRNPA3 IGLL1 IQGAP1 JUP KIF5B KRT18 LIG1 LMNA LUZP1 MATR3 MTHFD1 MYL6 NRSN2 OTOA PCMT1 PHB1 PHB2 PHGDH PKP2 PLEC PPFIBP1 PPL PYCR2 RBM12B RPL13 RPL17 RPL18A RPL24 RPL3 RPL30 RPL31 RPL36 RPS12 RPS20 RPS23 SOS1 SSRP1 STOML2 TTLL11 TUBB3 TUBB4B UNG VPREB1 WTAP YBX1 ZFP14

Column: elife-101626-supp2.xlsx-Sorted_2_fold_flox-Gene_names
Genes (84): ACBD5 AHCY ALMS1 ALYREF ANXA1 ARHGEF2 ARID1A BAG2 C4A CALR CDC42 CHTOP CNN2 CSTF1 CSTF2 CSTF2T CSTF3 DCD EIF4A3 EIF4H FAT1 GAB1 GLUD1 GRN HHIPL2 HNRNPA2B1 HNRNPA3 HNRNPK HSPA5 IGLL1 IGLL5 IMPDH2 IQGAP1 LAMB1 LIG1 LMNA LMNB1 LUZP1 MAGOH MARK1 MYL6 NME1 P4HB PA2G4 PABPN1 PAICS PCMT1 PFDN2 PHB1 PHB2 PHGDH PPFIBP1 PPL PRSS3 PTMA PYCR1 PYCR2 RACK1 RAN RARS1 RBM12B RCN1 RPGR RPL36AL RPS12 RTTN SART3 SFN SLC25A5 SLTM SMARCE1 SNRPA1 SSB STOML2 TBL1XR1 TUBB4B UNG VPREB1 WTAP YBX3 YWHAB YWHAG YWHAZ ZFP14

Column: elife-101626-supp3.xlsx-Raw_Data-Replicate_1; elife-101626-supp3.xlsx-Rank_Order-Gene_Symbol
Genes (1289): AAAS AAR2 AATF ABCD3 ABCF1 ABLIM1 ACACA ACIN1 ACLY ACTA1 ACTB ACTL6A ACTN1 ACTN4 ACTR8 ADAR ADD1 ADD3 ADNP AFDN AFF1 AFF4 AFG3L2 AGK AHCTF1 AHCY AHDC1 AHNAK AIFM1 AKAP8 AKAP8L ALDH18A1 ALDOA ALKBH5 ALYREF ANAPC1 ANAPC4 ANAPC5 ANAPC7 ANKRD11 ANLN ANP32A ANP32B ANP32E ANXA1 ANXA11 ANXA2 ANXA7 AP1M1 AP2A1 AP2M1 AP3B1 AP3M1 APEX1 API5 AQR ARF3 ARFGAP1 ARHGAP11A ARID1A ARID1B ARID2 ARID4A ARID4B ARID5B ARIH1 ARIH2 ARMCX1 ASH2L ASPH ASXL2 ATAD2 ATAD3A ATAD3B ATAD5 ATF1 ATF7IP ATM ATP1A1 ATP2A2 ATP5F1A ATP5F1B ATR ATXN1 ATXN1L BABAM2 BACH1 BAG6 BANP BAP1 BARD1 BAZ1A BAZ1B BAZ2A BBX BCAS2 BCCIP BCL9L BCLAF1 BCOR BEND3 BLM BMI1 BMS1 BOD1L1 BOP1 BPTF BRAT1 BRCA1 BRD1 BRD2 BRD3 BRD4 BRD7 BRD8 BRIP1 BRPF1 BRPF3 BSG BTAF1 BUB3 BYSL CABIN1 CALD1 CALU CAMK2D CAMK2G CAND1 CAPRIN1 CARM1 CBX2 CBX3 CBX4 CBX5 CBX8 CCAR1 CCAR2 CCDC47 CCNA2 CCNK CCNT1 CCNT2 CCT3 CCT4 CDC16 CDC23 CDC27 CDC5L CDC7 CDC73 CDCA2 CDK11A CDK12 CDK19 CDK8 CDKN2AIP CEBPZ CELF1 CENPF CFL1 CGGBP1 CHAMP1 CHD1 CHD1L CHD3 CHD4 CHD6 CHD7 CHD8 CHD9 CHERP CHTF18 CIC CIRBP CIT CIZ1 CKAP4 CKAP5 CLIC1 CLINT1 CLK1 CLOCK CLSPN CLTC CMAS CMTR1 CNN2 CNN3 CNOT12 COIL COL12A1 COL1A1 COL4A2 COLGALT1 COPA COPB1 COPS2 COPS3 COPS4 CORO1B CORO1C CPSF1 CPSF2 CPSF3 CPSF6 CPSF7 CREBBP CRKL CRNKL1 CSE1L CSNK2A1 CSRP1 CSTF1 CSTF3 CTBP1 CTBP2 CTCF CTDP1 CTDSPL2 CTNNBL1 CTR9 CUL1 CUL2 CUL3 CUL4B CUX1 CWC22 CWC27 CWF19L1 CWF19L2 CXXC1 DARS1 DAXX DBN1 DBR1 DBT DCAF1 DDB1 DDB2 DDOST DDX1 DDX17 DDX18 DDX20 DDX21 DDX23 DDX24 DDX27 DDX39A DDX39B DDX3X DDX41 DDX42 DDX46 DDX47 DDX5 DDX51 DDX52 DEK DHCR7 DHX15 DHX16 DHX36 DHX37 DHX38 DHX40 DHX8 DHX9 DIDO1 DIS3 DKC1 DLG5 DLST DMAP1 DNAAF5 DNAJA1 DNAJA2 DNAJB11 DNAJC10 DNAJC8 DNAJC9 DNMT1 DNMT3A DNTTIP2 DPF2 DPY30 DROSHA DST DYNC1H1 DYNLL2 EBNA1BP2 ECT2 EDC4 EED EEF1A1 EEF1G EEF2 EFTUD2 EGR1 EHMT1 EHMT2 EIF2B4 EIF2S1 EIF3A EIF3D EIF4A3 EIF4G1 EIF5A ELAVL1 ELL ELOA EMC1 EMD EML4 EMSY ENO1 EP300 EP400 EPC1 EPC2 EPRS1 ERBIN ERCC2 ERCC3 ERCC4 ERCC6 ERH ERLEC1 ERLIN1 ERLIN2 ESCO2 ESF1 ETV6 EWSR1 EXOSC10 EXOSC9 EYA3 EZHIP FADS1 FADS2 FAF2 FAM111B FAM120A FAM50A FANCD2 FANCI FBXL18 FBXO11 FEN1 FHL1 FIP1L1 FKBP4 FKBP5 FLNA FLNB FLNC FN1 FNBP4 FOXK1 FOXK2 FOXM1 FOXP4 FTO FTSJ3 FUBP1 FUBP3 FUS FXR1 GAPDH GATAD2A GATAD2B GCN1 GEMIN4 GEMIN5 GLYR1 GMPS GNL3 GNL3L GOLGA2 GOLGB1 GPATCH8 GPD2 GPKOW GSE1 GTF2E1 GTF2E2 GTF2F1 GTF2F2 GTF2H1 GTF2H2 GTF2H4 GTF2I GTF3C1 GTF3C2 GTF3C3 GTF3C4 GTF3C5 H2BC21 HACD3 HADHA HAT1 HCFC1 HDAC1 HDAC2 HDAC3 HDGF HDGFL2 HDLBP HEATR1 HELLS HEXIM1 HIRA HJURP HLTF HMG20A HMGB1 HMGB2 HMGB3 HMGXB4 HNRNPA0 HNRNPA1 HNRNPA2B1 HNRNPA3 HNRNPAB HNRNPC HNRNPD HNRNPDL HNRNPF HNRNPH1 HNRNPH2 HNRNPH3 HNRNPK HNRNPL HNRNPLL HNRNPM HNRNPR HNRNPU HNRNPUL1 HNRNPUL2 HSF1 HSP90AA1 HSP90AB1 HSPA1B HSPA4 HSPA5 HSPA8 HTATSF1 HUWE1 ICE1 IFI16 IGF2R IK ILF2 ILF3 IMMT IMPDH2 ING3 INTS1 INTS10 INTS12 INTS13 INTS14 INTS3 INTS4 INTS5 INTS6 INTS7 INTS8 IPO7 IRF2BP1 IRF2BP2 IRF2BPL ITGB1 IWS1 JADE1 JMJD1C JPT2 JUNB JUND KANK2 KANSL1 KANSL3 KAT6A KAT7 KDM1A KDM1B KDM2A KDM3B KDM4A KDM4B KDM5A KDM5B KDM5C KDM6A KHDRBS1 KHSRP KIAA1217 KIF18A KIF18B KIF20A KIF20B KIF22 KIF23 KIF2A KIF2C KIF4A KIFC1 KLF5 KMT2A KMT2B KMT2D KNL1 KPNA1 KPNA2 KPNA3 KPNA6 KPNB1 KTN1 L3MBTL2 L3MBTL3 LARP7 LAS1L LASP1 LBR LEMD3 LENG8 LEO1 LGALS1 LGALS3 LGALS3BP LIG1 LIG3 LIN54 LIN9 LMAN1 LMCD1 LMNA LMNB1 LMNB2 LPP LRPPRC LRRC14 LRWD1 LUC7L2 LUC7L3 LUZP1 MAD1L1 MAGEA10 MAGEA4 MAGED2 MAP1B MAP4 MAPRE1 MASTL MATR3 MAU2 MBD2 MBOAT7 MCCC1 MCCC2 MCM10 MCM2 MCM3 MCM3AP MCM4 MCM5 MCM6 MCM7 MCMBP MCRS1 MDC1 MDN1 MEAF6 MECP2 MED1 MED12 MED13 MED13L MED14 MED16 MED17 MED23 MED24 MEF2D MEPCE METTL14 METTL3 MFAP1 MGA MIA3 MIDEAS MIER1 MKI67 MLH1 MMS19 MMS22L MORC2 MORC3 MORF4L1 MOV10 MPRIP MRE11 MSH2 MSH3 MSH6 MSL1 MSL3 MTA1 MTA2 MTA3 MTCL2 MTF2 MTHFD1 MTPAP MTREX MYBBP1A MYBL2 MYEF2 MYH9 MYO1C NACC1 NASP NAT10 NBN NCAPD2 NCAPD3 NCAPG NCAPG2 NCAPH NCBP1 NCOA1 NCOA2 NCOA6 NCOR1 NCOR2 NDC80 NELFA NELFB NELFCD NELFE NF1 NFIA NFIB NFIC NFRKB NFYC NIPBL NKRF NOC2L NOC3L NOL6 NOL8 NOL9 NOLC1 NONO NOP56 NOP58 NOSIP NPAT NPLOC4 NPM1 NR2C2 NRF1 NSD1 NSD2 NSD3 NSFL1C NSMCE4A NSRP1 NSUN2 NSUN5 NT5DC1 NT5DC2 NUCLEOLIN NUDT21 NUFIP2 NUMA1 NUP107 NUP133 NUP153 NUP155 NUP160 NUP205 NUP214 NUP50 NUP54 NUP62 NUP85 NUP88 NUP93 NUP98 NUSAP1 NVL NXF1 OGT ORC1 ORC2 ORC3 ORC4 ORC5 OSBPL10 OSBPL3 P4HA1 PABPC1 PABPC4 PAF1 PALB2 PALM2AKAP2 PAPOLG PAPSS1 PARN PARP1 PARP14 PARP2 PAXBP1 PBRM1 PBXIP1 PC PCBP1 PCBP2 PCCA PCCB PCF11 PCGF6 PDCD11 PDCD4 PDIA6 PDLIM5 PDLIM7 PDS5A PDS5B PEAK1 PEF1 PELO PELP1 PES1 PFN1 PHC1 PHC2 PHC3 PHF1 PHF10 PHF12 PHF14 PHF2 PHF20L1 PHF21A PHF23 PHF3 PHF6 PHF8 PIAS1 PIGT PKP2 PKP4 PLAA PLCD3 PLEC PLIN3 PLK1 PLOD1 PLRG1 PML PMS1 PMS2 POGZ POLA1 POLA2 POLD1 POLD2 POLD3 POLDIP3 POLE POLR1A POLR1B POLR1C POLR1E POLR1G POLR2A POLR2B POM121 POM121C POP1 PPHLN1 PPIA PPIL2 PPIL4 PPM1G PPP1CA PPP1R10 PPP1R8 PPP2R1A PPP4R3A PPP4R3B PRAME PRC1 PRCC PRDM10 PRDX1 PRDX2 PRDX6 PRIM1 PRIM2 PRKDC PRMT1 PRMT5 PRPF19 PRPF3 PRPF31 PRPF4 PRPF40A PRPF40B PRPF6 PRPF8 PRR12 PRR14L PRRC2A PRRC2B PRRC2C PSIP1 PSMA8 PSMC1 PSMC2 PSMC3 PSMC4 PSMC5 PSMC6 PSMD2 PSMD4 PSMD5 PSME1 PSME3 PSME3IP1 PSPC1 PTBP1 PTBP2 PTDSS1 PTPN1 PTPN11 PTPN14 PUF60 PUM2 PWWP2A PXDN QARS1 QKI QRICH1 QSER1 RACGAP1 RAD17 RAD18 RAD21 RAD23B RAD50 RAD54L2 RAI14 RALY RAMAC RAN RANBP10 RANBP2 RANBP3 RANBP9 RANGAP1 RARS1 RAVER1 RB1 RBBP4 RBBP5 RBBP6 RBBP7 RBFOX2 RBL1 RBM10 RBM12 RBM14 RBM15 RBM17 RBM19 RBM25 RBM26 RBM27 RBM28 RBM3 RBM33 RBM39 RBM4 RBM42 RBM5 RBM7 RBMX RCC1 RCC2 RCN1 RCN2 RCOR1 RCOR3 RECQL RECQL4 RECQL5 RFC1 RFC2 RFX1 RFX5 RFX7 RIF1 RING1 RLF RMI1 RMP64 RNF168 RNF2 RNF20 RNF213 RNF216 RNF40 RNGTT RNMT RPA1 RPA2 RPL3 RPL4 RPN1 RPN2 RPRD1B RPRD2 RRBP1 RREB1 RRP12 RRP1B RSBN1 RSBN1L RSF1 RTCB RTF1 RTF2 RUNX1 RUNX2 RUVBL1 RUVBL2 SAAL1 SAFB SAFB2 SAP130 SAP30 SAP30BP SARNP SART1 SART3 SCAF11 SCAF4 SCAF8 SCRIB SDAD1 SEC16A SEC24C SEC61A1 SEL1L SENP1 SENP3 SENP6 SEPTIN2 SEPTIN7 SEPTIN9 SERPINH1 SET SETD1A SETD1B SETD2 SETDB1 SETX SF1 SF3A1 SF3A2 SF3A3 SF3B1 SF3B2 SF3B3 SF3B4 SFPQ SGO2 SGPL1 SHCBP1 SHPRH SIN3A SIN3B SIRT1 SKIC2 SLC16A1 SLC1A5 SLC25A12 SLC25A13 SLC25A3 SLC25A5 SLC4A1AP SLFN5 SLTM SLU7 SLX4 SMAD2 SMARCA1 SMARCA2 SMARCA4 SMARCA5 SMARCAD1 SMARCAL1 SMARCB1 SMARCC1 SMARCC2 SMARCD1 SMARCD2 SMARCE1 SMC1A SMC2 SMC3 SMC4 SMC6 SMCHD1 SMNDC1 SMPD4 SMU1 SMYD5 SNRNP200 SNRNP70 SNRPA SNRPB SNTB2 SNW1 SON SOX9 SP3 SPATS2L SPEN SPTAN1 SPTBN1 SPTY2D1 SRBD1 SRCAP SRI SRPK1 SRPRA SRRM2 SRRT SRSF1 SRSF2 SRSF3 SRSF4 SRSF5 SRSF6 SRSF7 SS18L1 SSRP1 STAG1 STAG2 STAT3 STAU1 STEAP3 STIP1 STRBP STT3A STT3B SUDS3 SUGP1 SUGP2 SUN1 SUN2 SUPT16H SUPT20H SUPT5H SUPT6H SUPT7L SUZ12 SYMPK SYNCRIP SYNE2 TAF1 TAF15 TAF5L TAF6 TAF6L TAGLN TAGLN2 TARDBP TASOR TBCB TBL1X TBL1XR1 TBL3 TBP TCEA1 TCERG1 TCF12 TCF20 TCOF1 TCP1 TEAD1 TECR TENT4B TERF2IP TET2 TEX10 TFIP11 TFRC TGM2 THAP11 THOC2 THOC5 THRAP3 TIA1 TIAL1 TICRR TJP1 TJP2 TKT TLE3 TLK1 TLK2 TLN1 TM9SF3 TMEM209 TMPO TMTC3 TNPO1 TNRC18 TOE1 TONSL TOP1 TOP2A TOP2B TOP3A TOPBP1 TOR1AIP1 TOX4 TP53BP1 TPR TPX2 TRA2B TRIM22 TRIM24 TRIM25 TRIM27 TRIM28 TRIM33 TRIP12 TRMT1 TRMT1L TRMT6 TRPS1 TRRAP TSHZ3 TSLIG3B TSPYL2 TSPYL5 TSR1 TTN TUBA1C TUBB TUBB2B TUBB4B TUBB8 TUBG1 TUBGCP2 TUBGCP3 TUFM U2AF1 U2AF2 U2SURP UBA1 UBA52 UBAP2L UBE4B UBN1 UBR5 UBTF UHRF1 UHRF2 UIMC1 UNG UQCRC2 URB1 URB2 USP1 USP10 USP11 USP22 USP28 USP3 USP34 USP36 USP39 USP48 USP5 USP54 USP7 UTP3 UTRN VCP VEZF1 VIM VIRMA VRK1 VRK2 WAC WAPL WBP11 WBP2 WDHD1 WDR12 WDR18 WDR26 WDR3 WDR33 WDR36 WDR43 WDR70 WDR75 WFS1 WIZ WRN WRNIP1 WTAP XAB2 XPC XPO1 XPO5 XPOT XRCC1 XRCC5 XRCC6 XRN2 YAP1 YEATS2 YLPM1 YME1L1 YTHDC1 YWHAE YWHAQ YWHAZ YY1 ZBTB10 ZBTB11 ZBTB2 ZBTB20 ZBTB21 ZBTB40 ZC3H11A ZC3H13 ZC3H14 ZC3H18 ZC3H4 ZCCHC8 ZEB1 ZFC3H1 ZFHX3 ZFP91 ZFR ZFX ZHX1 ZHX2 ZKSCAN8 ZMYM1 ZMYM2 ZMYM3 ZMYM4 ZMYND8 ZNF148 ZNF207 ZNF217 ZNF281 ZNF316 ZNF318 ZNF326 ZNF384 ZNF451 ZNF462 ZNF512 ZNF516 ZNF532 ZNF574 ZNF592 ZNF608 ZNF609 ZNF638 ZNF644 ZNF654 ZNF687 ZRANB2 ZYX ZZZ3

Column: elife-101626-supp3.xlsx-Raw_Data-Replicate_2; elife-101626-supp3.xlsx-Rank_Order-Gene_Symbol_1
Genes (1835): AAAS AATF ABCD3 ABCF1 ABHD12 ABLIM1 ABRAXAS1 ACACA ACIN1 ACLY ACOT9 ACP1 ACTB ACTG1 ACTG2 ACTL6A ACTN1 ACTN4 ACTR5 ACTR8 ADAR ADD1 ADD3 ADNP AFDN AFF1 AFF4 AFG2A AFG3L2 AGGF1 AGK AHCTF1 AHDC1 AHNAK AIFM1 AKAP1 AKAP17A AKAP8 AKAP8L ALB ALDOA ALKBH5 ALYREF AMMECR1L ANAPC1 ANAPC2 ANAPC5 ANAPC7 ANKRD11 ANKRD12 ANLN ANP32A ANP32B ANP32E ANXA1 ANXA11 ANXA2 ANXA7 AP1M1 AP2A1 AP2B1 AP2M1 AP3B1 AP3M1 APEX1 API5 APOBEC3B APTX AQR ARCN1 ARF3 ARF4 ARHGAP11A ARHGAP21 ARHGEF17 ARHGEF40 ARID1A ARID2 ARID4A ARID4B ARID5B ARMCX1 ARNT ARVCF ASAP1 ASAP2 ASH2L ASPH ASXL1 ASXL2 ATAD2 ATAD2B ATAD3A ATAD3B ATAD5 ATF1 ATF7 ATF7IP ATM ATN1 ATP1A1 ATP2A2 ATP5F1A ATP5F1B ATP5F1C ATRIP ATXN1L ATXN2 ATXN7 AURKA AURKB BACH1 BAG3 BAG4 BANP BAP1 BARD1 BAZ1A BAZ1B BAZ2A BAZ2B BBX BCAS2 BCL11A BCL11B BCL7C BCL9L BCLAF1 BCOR BCORL1 BEND3 BEND7 BHLHE40 BICRA BLM BMI1 BMS1 BOD1L1 BOP1 BPTF BRAT1 BRCA1 BRCA2 BRD1 BRD2 BRD3 BRD4 BRD7 BRD8 BRD9 BRIP1 BRIX1 BRPF1 BRPF3 BTAF1 BUB3 BUD13 BYSL C2orf42 C9orf78 CAAP1 CABIN1 CACTIN CACUL1 CAD CALD1 CALM3 CALU CAMK2D CAMK2G CAND1 CAPRIN1 CAPZA1 CAPZB CARM1 CASP8AP2 CASZ1 CAT CBLL1 CBX2 CBX4 CBX5 CBX8 CCAR1 CCAR2 CCDC174 CCDC47 CCDC59 CCDC6 CCDC82 CCDC86 CCDC9B CCNH CCNK CCNL2 CCNT1 CCNT2 CCT2 CCT4 CCT8 CDC16 CDC20 CDC23 CDC27 CDC40 CDC45 CDC5L CDC7 CDC73 CDCA2 CDCA7L CDK1 CDK11B CDK12 CDK19 CDK7 CDK8 CDK9 CDKN2AIP CDV3 CEBPB CEBPZ CELF1 CENPB CENPC CENPF CENPI CENPN CENPT CENPU CEP55 CFDP1 CFL1 CGGBP1 CHAF1A CHAMP1 CHD1 CHD1L CHD2 CHD3 CHD4 CHD6 CHD7 CHD8 CHD9 CHEK1 CHERP CHID1 CHTF18 CIRBP CIT CIZ1 CKAP2L CKAP4 CKAP5 CLASP1 CLASRP CLIC1 CLK1 CLK3 CLNS1A CLOCK CLP1 CLSPN CLTC CMAS CMTR1 CNN2 CNN3 CNOT12 COIL COL12A1 COL1A1 COL4A1 COL4A2 COLGALT1 COPA COPB1 COPG1 CORO1B CORO1C CPNE3 CPSF1 CPSF2 CPSF3 CPSF4 CPSF6 CPSF7 CREB1 CREB5 CREBBP CRKL CRNKL1 CSDE1 CSE1L CSNK1D CSNK2A1 CSNK2A2 CSRP1 CSTF1 CSTF2 CSTF2T CSTF3 CTBP1 CTBP2 CTC1 CTCF CTDSPL2 CTNNBL1 CTNND1 CTR9 CTTN CUL1 CUL2 CUL3 CUX1 CWC15 CWC22 CWC25 CWC27 CWF19L1 CWF19L2 CXXC1 CYFIP1 DAXX DAZAP1 DBF4 DBN1 DCAF1 DCAF7 DCLRE1A DDB1 DDB2 DDOST DDX1 DDX10 DDX17 DDX18 DDX20 DDX21 DDX23 DDX24 DDX27 DDX31 DDX39A DDX39B DDX3X DDX41 DDX42 DDX46 DDX47 DDX49 DDX5 DDX50 DDX51 DDX52 DDX54 DDX55 DDX56 DEK DFFA DGCR8 DHCR7 DHX15 DHX16 DHX30 DHX33 DHX34 DHX36 DHX37 DHX38 DHX40 DHX8 DHX9 DIDO1 DIS3 DKC1 DLAT DLG5 DLST DMAP1 DNAAF5 DNAJA1 DNAJA2 DNAJA3 DNAJB1 DNAJB11 DNAJB12 DNAJB6 DNAJC10 DNAJC13 DNAJC16 DNAJC7 DNAJC8 DNAJC9 DNMT1 DNTTIP1 DNTTIP2 DOCK7 DOT1L DPF2 DPY30 DROSHA DSG1 DSP DST DTX2 EBNA1BP2 ECT2 EDC4 EED EEF1A1 EEF1D EEF1G EEF2 EFTUD2 EGR1 EGR2 EHMT2 EIF2AK2 EIF2AK4 EIF2S1 EIF3A EIF3D EIF3G EIF3L EIF4A1 EIF4A3 EIF4B EIF4G1 EIF4H EIF5A2 ELAVL1 ELL ELOA EMC1 EMD EME1 EMSY ENO1 EP300 EP400 EPB41L2 EPC1 EPC2 EPHA2 EPRS1 ERC1 ERCC1 ERCC2 ERCC3 ERCC4 ERCC5 ERCC6 ERH ERLEC1 ERLIN1 ERLIN2 ESCO1 ESCO2 ESF1 ESS2 ETV6 EWSR1 EXO1 EXOSC10 EXOSC2 EXOSC7 EXOSC8 EXOSC9 EYA3 EZH2 EZHIP EZR FADS1 FADS2 FAF1 FAM111A FAM111B FAM120A FAM120B FAM169A FAM50A FAM76A FAM76B FANCB FANCD2 FANCI FANCM FAR1 FARSB FBL FBLL1 FBXL18 FBXL19 FBXO11 FBXO22 FBXO3 FBXO38 FBXO5 FEN1 FHL1 FIGNL1 FIP1L1 FKBP4 FLG2 FLNA FLNB FLNC FLYWCH1 FN1 FNBP4 FNDC3A FNDC3B FOXK1 FOXK2 FOXM1 FOXP1 FOXP4 FRG1 FRMD6 FTO FTSJ3 FUBP1 FUBP3 FUS FXR1 FYTTD1 G3BP1 GABPA GAK GAPDH GATA4 GATA6 GATAD2A GATAD2B GCFC2 GEMIN4 GEMIN5 GFI1 GIGYF2 GLYR1 GMPS GNAI2 GNL2 GNL3 GNL3L GOLGA2 GON4L GPATCH1 GPATCH4 GPATCH8 GPD2 GPKOW GPS2 GSE1 GTF2E1 GTF2E2 GTF2F1 GTF2F2 GTF2H1 GTF2H2 GTF2H3 GTF2H4 GTF2I GTF3C1 GTF3C2 GTF3C3 GTF3C4 GTF3C5 GTPBP4 GZF1 H1-0 H1-3 H2AC20 H2AC25 H2BC18 HACD3 HADHA HAT1 HCFC1 HDAC1 HDAC2 HDAC3 HDGFL2 HDLBP HELLS HERC2 HEXIM1 HIRA HIRIP3 HJURP HLTF HMBOX1 HMCES HMG20A HMGB1 HMGB2 HMGXB4 HMMR HNRNPA0 HNRNPA1 HNRNPA2B1 HNRNPA3 HNRNPAB HNRNPC HNRNPD HNRNPDL HNRNPF HNRNPH1 HNRNPH2 HNRNPH3 HNRNPK HNRNPL HNRNPLL HNRNPM HNRNPR HNRNPU HNRNPUL1 HNRNPUL2 HP1BP3 HRNR HSF1 HSP90AA1 HSP90AB1 HSPA1B HSPA5 HSPA8 HSPH1 HTATSF1 ICE1 ICE2 IFI16 IGF2BP2 IK IKZF2 ILF2 ILF3 ILK ILKAP IMMT IMPDH2 INCENP ING3 INO80 INO80D INTS1 INTS10 INTS11 INTS12 INTS13 INTS14 INTS15 INTS2 INTS3 INTS4 INTS5 INTS6 INTS6L INTS7 INTS8 IPO7 IPO9 IRF2BP1 IRF2BP2 IRF2BPL ISY1 ITGB1 IWS1 JADE1 JADE3 JMJD1C JMJD6 JPT2 JUN JUNB JUND JUP KANK2 KANSL1 KANSL2 KAT2A KAT5 KAT6A KAT6B KAT7 KAT8 KCTD18 KDM1A KDM1B KDM2A KDM2B KDM3A KDM3B KDM4A KDM5A KDM5B KDM5C KHDC4 KHDRBS1 KHDRBS3 KHSRP KIAA1217 KIAA1671 KIF14 KIF18A KIF18B KIF20A KIF20B KIF22 KIF23 KIF2A KIF2C KIF4A KIF4B KIFC1 KIN KIRREL1 KLF13 KLF5 KMT2A KMT2B KMT2D KMT2E KMT5B KNL1 KNOP1 KPNA1 KPNA2 KPNA3 KPNA4 KPNA6 KPNB1 KRI1 L3MBTL2 L3MBTL3 LAMB3 LAMC2 LARP7 LAS1L LASP1 LBR LDB1 LEMD2 LEMD3 LENG8 LEO1 LGALS1 LIG1 LIG3 LIG4 LIMA1 LIN54 LIN9 LMAN1 LMCD1 LMNA LMNB1 LMNB2 LMO7 LRCH3 LRPPRC LRR1 LRRC1 LRRC42 LRRC59 LRWD1 LSG1 LUC7L LUC7L2 LUC7L3 LUZP1 LYAR MACF1 MACO1 MAD1L1 MAGEA11 MAGEA4 MAGEB2 MAGED2 MAGI1 MAML1 MAML2 MAP1B MAP4 MAPRE1 MARF1 MATR3 MAU2 MAZ MBD1 MBD2 MBD3 MBD4 MBNL1 MBNL2 MBTD1 MCCC1 MCCC2 MCM10 MCM2 MCM3 MCM3AP MCM4 MCM5 MCM6 MCM7 MCM8 MCMBP MCRS1 MDC1 MDN1 MEAF6 MECP2 MED1 MED12 MED13 MED13L MED14 MED15 MED16 MED17 MED23 MED24 MED25 MED26 MED27 MED8 MEF2D MEPCE METAP1 METTL14 METTL3 MFAP1 MGA MIA3 MICAL2 MICAL3 MICALL1 MICALL2 MIDEAS MIS18BP1 MKI67 MLH1 MLLT1 MLLT10 MLLT6 MMS19 MMS22L MNAT1 MORC2 MORC3 MORC4 MORF4L1 MOV10 MPHOSPH10 MPHOSPH8 MPRIP MRE11 MSH2 MSH3 MSH6 MSL1 MSL2 MSL3 MTA1 MTA2 MTA3 MTCH2 MTF2 MTHFD1 MTHFD1L MTPAP MTREX MUS81 MYBBP1A MYBL2 MYEF2 MYH9 MYO19 MYO1C NAB2 NACC1 NACC2 NAPG NASP NAT10 NBN NCAPD2 NCAPD3 NCAPG NCAPG2 NCAPH NCAPH2 NCBP1 NCBP3 NCKAP1 NCOA1 NCOA2 NCOA3 NCOA5 NCOA6 NCOR1 NCOR2 NDC80 NDE1 NDUFA10 NELFA NELFB NELFCD NELFE NF1 NFAT5 NFIA NFIB NFIC NFIX NFRKB NFXL1 NFYA NFYC NIFK NIPBL NKRF NKTR NMD3 NMNAT1 NOC2L NOC3L NOC4L NOL10 NOL4L NOL6 NOL8 NOL9 NOLC1 NOM1 NONO NOP14 NOP2 NOP53 NOP56 NOP58 NOSIP NOVA2 NPAS2 NPAT NPLOC4 NPM1 NR2C2 NR2F2 NRDE2 NSA2 NSD1 NSD2 NSD3 NSFL1C NSMCE4A NSRP1 NSUN2 NSUN5 NT5DC2 NUCKS1 NUCLEOLIN NUDT21 NUFIP2 NUMA1 NUP107 NUP133 NUP153 NUP155 NUP160 NUP188 NUP205 NUP214 NUP50 NUP54 NUP62 NUP85 NUP88 NUP93 NUP98 NUSAP1 NVL NXF1 OGT ORC1 ORC2 ORC3 ORC5 OSBPL10 OSBPL3 OSBPL5 OSBPL8 OSBPL9 OTUB1 OTUD4 P3H1 P4HA1 PABPC1 PABPC4 PABPN1 PAF1 PALB2 PALLD PALM2AKAP2 PAPOLA PAPOLG PARD3 PARG PARN PARP1 PARP2 PATZ1 PAXBP1 PBRM1 PBX1 PBX2 PBXIP1 PC PCBP1 PCBP2 PCCA PCF11 PCGF6 PCNA PDCD11 PDCD4 PDCD5 PDCD6IP PDCD7 PDIA6 PDLIM4 PDLIM5 PDLIM7 PDS5A PDS5B PEAK1 PEF1 PELP1 PES1 PFKFB3 PFN1 PGAM5 PHAX PHB2 PHC1 PHC2 PHC3 PHF1 PHF10 PHF12 PHF14 PHF2 PHF20L1 PHF21A PHF23 PHF3 PHF6 PHF8 PHLDB1 PHLDB2 PHRF1 PIAS1 PIAS3 PIAS4 PIGK PIGT PIK3C2A PINX1 PIP4K2B PIP4K2C PKM PKP2 PKP4 PLAA PLCB3 PLCD3 PLEC PLEKHA5 PLK1 PLOD1 PLRG1 PML PMS1 PMS2 PNKP PNN PNPLA6 POGZ POLA1 POLA2 POLD1 POLD2 POLD3 POLDIP3 POLE POLE2 POLR1A POLR1B POLR1C POLR1E POLR1F POLR1G POLR2A POLR2B POLR2C POLR3C POM121C POP1 POT1 PPHLN1 PPIA PPIG PPIL2 PPIL4 PPM1D PPM1G PPME1 PPP1CA PPP1CB PPP1CC PPP1R10 PPP1R12A PPP1R18 PPP1R8 PPP2R1A PPP2R5D PPP4C PPP4R3A PPP4R3B PPP6R3 PPWD1 PQBP1 PRAME PRC1 PRCC PRDM10 PRDM2 PRDX1 PRDX6 PREB PRIM1 PRIM2 PRKAA1 PRKAG1 PRKDC PRMT1 PRP4K PRPF18 PRPF19 PRPF3 PRPF31 PRPF38A PRPF39 PRPF4 PRPF40A PRPF40B PRPF6 PRPF8 PRR12 PRR14L PRRC2A PRRC2B PRRC2C PSIP1 PSMC1 PSMC2 PSMC3 PSMC4 PSMC5 PSMC6 PSMD2 PSMD4 PSME1 PSME3 PSME3IP1 PSMF1 PSPC1 PTBP1 PTBP2 PTBP3 PTDSS1 PTPN1 PTPN11 PTPN14 PUF60 PUM3 PWP2 PWWP3A PXDN QARS1 QKI QRICH1 QSER1 RACGAP1 RAD17 RAD18 RAD21 RAD23A RAD23B RAD50 RAD51AP1 RAD52 RAD54B RAD54L2 RAI14 RALY RAN RANBP2 RANBP9 RARS1 RAVER1 RAVER2 RB1 RBBP4 RBBP6 RBBP7 RBBP8 RBFOX2 RBL1 RBM10 RBM12 RBM12B RBM14 RBM15 RBM15B RBM17 RBM19 RBM22 RBM25 RBM26 RBM27 RBM28 RBM3 RBM33 RBM34 RBM39 RBM4 RBM42 RBM45 RBM4B RBM5 RBM6 RBMX RBMX2 RBMXL1 RBPJ RCC1 RCC2 RCL1 RCN1 RCN2 RCOR1 RCOR3 RECQL RECQL4 RECQL5 RERE REST REV1 REXO1 RFC1 RFC2 RFC3 RFC4 RFC5 RFWD3 RFX1 RFX2 RFX3 RFX7 RGPD3 RIF1 RING1 RIOX1 RIOX2 RMDN3 RMI1 RMP64 RNF111 RNF168 RNF169 RNF2 RNF20 RNF213 RNF216 RNF220 RNF40 RNGTT RNH1 RNMT RNPC3 RNPS1 RPA1 RPA2 RPL10 RPL17 RPL18 RPL18A RPL24 RPL3 RPL4 RPN1 RPN2 RPP30 RPRD1A RPRD1B RPRD2 RPS23 RPS3A RRBP1 RREB1 RRM1 RRP1 RRP12 RRP1B RRP7A RRP8 RRP9 RSBN1 RSBN1L RSF1 RSL1D1 RSRC1 RSRC2 RTCB RTF1 RTF2 RTRAF RUNX1 RUNX2 RUNX3 RUVBL1 RUVBL2 RXRB S100PBP SACK1H SAFB SAFB2 SAGE1 SAMD1 SAP130 SAP30BP SARNP SART1 SART3 SATB1 SATB2 SCAF1 SCAF11 SCAF4 SCAF8 SCML2 SCRIB SDAD1 SEC16A SEC24C SEL1L SENP1 SENP3 SENP5 SENP6 SEPTIN10 SEPTIN2 SEPTIN9 SERBP1 SERPINH1 SET SETD1A SETD1B SETD2 SETD5 SETX SF1 SF3A1 SF3A2 SF3A3 SF3B1 SF3B2 SF3B3 SF3B4 SF3B6 SFPQ SFSWAP SFXN3 SGF29 SGO2 SH3PXD2B SHCBP1 SHOC2 SHPRH SHROOM2 SIMC1 SIN3A SIN3B SIPA1L1 SIRT1 SKA3 SLC16A1 SLC25A1 SLC25A12 SLC25A13 SLC25A24 SLC25A3 SLC25A5 SLC25A6 SLC2A1 SLC4A1AP SLF2 SLFN5 SLTM SLU7 SLX4 SLX4IP SMAD2 SMAD3 SMARCA1 SMARCA2 SMARCA4 SMARCA5 SMARCAD1 SMARCAL1 SMARCB1 SMARCC1 SMARCC2 SMARCD1 SMARCD2 SMARCE1 SMC1A SMC2 SMC3 SMC4 SMC5 SMC6 SMCHD1 SMNDC1 SMPD4 SMTN SMU1 SND1 SNRNP200 SNRNP40 SNRNP48 SNRNP70 SNRPA SNRPB SNRPD3 SNTB2 SNW1 SNX18 SNX8 SNX9 SON SOX9 SP1 SP100 SP2 SP3 SPAST SPATS2 SPATS2L SPECC1L SPEN SPOUT1 SPTAN1 SPTY2D1 SRBD1 SRCAP SREK1 SRFBP1 SRI SRPK1 SRPK2 SRPRA SRRM1 SRRM2 SRRT SRSF1 SRSF10 SRSF11 SRSF2 SRSF3 SRSF4 SRSF5 SRSF6 SRSF7 SRSF9 SS18 SS18L1 SSB SSBP3 SSBP4 SSR1 SSRP1 STAG1 STAG2 STAT3 STAU1 STAU2 STIP1 STK4 STRBP STT3A STT3B SUGP1 SUGP2 SUN1 SUN2 SUPT16H SUPT20H SUPT5H SUPT6H SUPT7L SUZ12 SVIL SYF2 SYMPK SYNCRIP SYNE2 SYNPO TACC1 TADA1 TADA2B TADA3 TAF1 TAF15 TAF1B TAF1C TAF2 TAF3 TAF4 TAF5 TAF5L TAF6 TAF6L TAF7 TAGLN TAGLN2 TANC1 TANC2 TARDBP TASOR TASOR2 TBCB TBL1X TBL1XR1 TBL2 TBL3 TBP TCEA1 TCERG1 TCF12 TCF20 TCF3 TCF4 TCOF1 TCP1 TDP1 TEAD1 TEAD3 TEAD4 TENT4B TERF2 TERF2IP TET2 TEX10 TFDP1 TFIP11 TFRC THAP11 THAP12 THOC1 THOC2 THOC5 THOC6 THRAP3 TIA1 TIAL1 TICRR TIGD2 TIMM50 TJP1 TJP2 TKT TLE3 TLK1 TLK2 TM9SF3 TMEM165 TMEM201 TMEM209 TMEM43 TMPO TMTC3 TNPO1 TNRC18 TNRC6B TNS1 TOE1 TOP1 TOP2A TOP2B TOP3A TOPBP1 TOPORS TOR1AIP1 TOX4 TP53BP1 TPM3 TPR TPX2 TRA2A TRA2B TRIM22 TRIM24 TRIM25 TRIM27 TRIM28 TRIM33 TRIO TRIP12 TRMT1 TRMT1L TRMT2A TRMT6 TRPS1 TRRAP TSHZ3 TSLIG3A TSLIG3B TSPYL2 TSPYL5 TSR1 TTC14 TTF1 TUBA1B TUBA4B TUBB TUBB2B TUBB4A TUBG1 TUBGCP3 TXLNA U2AF1 U2AF2 U2SURP UBA1 UBA52 UBAP2 UBAP2L UBN1 UBN2 UBR5 UBTF UFD1 UHRF1 UHRF2 UIMC1 UNG UPF2 UQCRC2 URB1 URB2 USF1 USF2 USP1 USP10 USP11 USP22 USP28 USP3 USP34 USP36 USP37 USP39 USP42 USP48 USP5 USP54 USP7 UTP14A UTP15 UTP18 UTP20 UTP25 UTP3 UTRN UTY VAPA VCP VDAC2 VDAC3 VEZF1 VIM VIRMA VRK1 VRK2 VRK3 WAC WAPL WBP11 WBP2 WBP4 WDHD1 WDR12 WDR25 WDR3 WDR33 WDR36 WDR48 WDR5 WDR70 WDR75 WDR76 WDR82 WFS1 WRAP53 WRN WRNIP1 WTAP XAB2 XPC XPO1 XPO5 XRCC1 XRCC4 XRCC5 XRCC6 XRN2 YAP1 YBX1 YEATS2 YLPM1 YME1L1 YTHDC1 YWHAQ YWHAZ YY1 ZBED4 ZBTB1 ZBTB10 ZBTB14 ZBTB17 ZBTB2 ZBTB20 ZBTB21 ZBTB33 ZBTB34 ZBTB35 ZBTB39 ZBTB40 ZBTB41 ZBTB43 ZBTB5 ZBTB7A ZC3H11A ZC3H13 ZC3H14 ZC3H18 ZC3H4 ZC3HAV1 ZCCHC7 ZCCHC8 ZDBF2 ZEB1 ZFC3H1 ZFHX3 ZFHX4 ZFP14 ZFP64 ZFP91 ZFR ZFX ZGPAT ZGRF1 ZHX1 ZHX2 ZHX3 ZKSCAN1 ZKSCAN8 ZMIZ1 ZMYM1 ZMYM2 ZMYM3 ZMYM4 ZMYND11 ZMYND8 ZNF106 ZNF143 ZNF148 ZNF184 ZNF185 ZNF207 ZNF217 ZNF24 ZNF280B ZNF280D ZNF281 ZNF318 ZNF326 ZNF346 ZNF362 ZNF384 ZNF451 ZNF462 ZNF468 ZNF491 ZNF512 ZNF512B ZNF516 ZNF532 ZNF574 ZNF592 ZNF608 ZNF609 ZNF618 ZNF638 ZNF644 ZNF646 ZNF652 ZNF654 ZNF687 ZNF70 ZNF768 ZNF800 ZNF827 ZNF830 ZRANB2 ZRANB3 ZSCAN20 ZSCAN29 ZSCAN31 ZSWIM9 ZYX
